Source: Rummagene, which extracts columns of genes from supplementary tables. Genes are given as human symbols even where the study used another organism, and not in the table's order.

Genes (279): EML5, AKIRIN2, TSPYL4, ASCC3, EDN1, UCHL1, CTSL, PLCB1, KCNJ2, TCEAL9, MAP7D3, KLK6, COQ3, TMEM231, GLRA2, LYPD6B, MACROH2A2, PLA2G4A, MANEA, ADA, DCP1B, REV3L, ALDH1L2, POPDC3, SRPX2, SLC39A8, NPL, ZNF630, IRAK3, PLEKHS1, FHOD3, TCEAL8, SERPINI1, NPY4R, SH3TC2, PLEKHG4, DDX60, CCDC198, TAP1, APOH, SLC13A3, SH3BGRL, IFIT5, BBX, MYBL1, SERPINA7, SMKR1, WASHC2C, FIG4, SACS, HHLA2, SLC16A10, KLHL29, OAT, TSPAN7, OSTM1, ABTB3, GPR63, NUP42, CBX5, DDX46, TAPBPL, CENPK, PM20D2, BCKDHB, SLC30A1, SLC5A1, LCP1, DAB1, FZD10, MCUB, TLR4, PHC1, OTUB2, B2M, ANKEF1, NEO1, NMI, CEMIP, MYH10, CLSTN2, XDH, INPP5D, NXPE3, PROM1, PFN2, RNF144B, LRRC66, PSMB8, SPTLC3, CPVL, PSTPIP2, SMPD2, CYP20A1, FAM133B, CRYBG3, SBSPON, TSPAN33, KLHL13, GPR135, SLC26A3, SP110, LPAR3, SNX18, ESRRG, ZNF655, MNS1, STING1, PKP1, EPHX4, IGSF9B, PAQR3, WASHC3, GATA2, DDX60L, PON3, MTRES1, UBA7, IRAK1BP1, ERAP2, ARMCX6, MCTP1, CHI3L1, PARP11, MAEL, PSMD3, ASB4, C4BPA, BRCA2, FABP6, ADH6, DEGS1, EOGT, SRPX, LRRC31, TUBAL3, CTTNBP2, ALDH3A1, SLC35A1, SRSF1, KRT40, PSMB9, DNAJC6, NT5DC1, ENG, ARHGEF10, IL23R, ASB9, ZRANB3, PLAAT3, PITPNC1, NEIL1, OLFML3, RNASEL, MCOLN2, LRMDA, ATP10D, ARHGAP31, TNFSF10, BEX3, QRSL1, IL33, TNS4, SLC7A8, UBXN10, HERC6, SCML2, ATG5, MNAT1, PAH, HNRNPA1, TFCP2L1, RNASE6, ARHGDIB, SLC23A2, SULF2, STXBP1, ABCC2, CCDC170, RWDD1, HMGN3, ORC3, HOXA1, ZBTB24, DNAH6, TMX4, LTB4R, BACE2, PTPRO, PDE11A, POLR1A, C5orf34, NEB, SP140L, WDR35, DRAM1, FAM216A, SNX24, CROT, NBDY, INPP4B, HACD4, OXGR1, CCR1, NKAP, SCGN, PARP14, MGAM2, VAMP1, NETO2, CAPRIN2, PLCB4, OXCT1, NCKAP5, PKD2, AKR1C4, TBX3, IL15, TGM3, ADRB2, MRLN, LGALS9B, P3H4, FMO4, ADGRG6, DOP1A, ERP27, PARP9, CD47, CNTRL, PCLO, CYP2U1, GEN1, NAP1L5, HSPA12A, IFT57, TGFBI, RTN4IP1, POT1, TMEM154, MR1, CDC40, SCLT1, VEPH1, ABAT, GRHL3, PPP1R14D, ABCB1, ST3GAL1, PPP1R14C, TEX9, GABPB2, PHKA1, HSD3B1, RNGTT, TBXAS1, FKBP10, SULT1C3, CEP152, NPTX2, LPXN, SLAMF6, ENTPD1, GABRR1, H2AJ, ANXA6, PAIP2B, MBOAT2, IFIH1, NLRC5, TNFAIP2, HCN1, ULBP3, HSPA4L, CFAP263, NAT2, CFAP20DC, IFI27, ARMC2
Column: mmc2.xlsx-C45-4L_vs_C45-1-Unnamed_2
Caption: downregulated less than 0.67-fold when the three aforementioned subclones were compared (Figure 4B and **Table S4**)  Table S4. List of differentially-expressed genes between C45-4L and C45-1, C45-4L and C45-4S, C45-4S and C45-1, related to Figure 4Upregulated genes (fold change <0.67, p < 0.05) and downregulated genes (fold change >1.5, P < 0.05) are shown in each case

Genes (159): PPP1R14A, SELENON, GPC3, CYP2S1, NUDT3, MERTK, RAB42, SHFL, SLITRK6, LGR4, ADGRG2, KBTBD11, GRHL1, P2RY6, OLFML2A, GAS6, ZNF844, MDK, MFAP4, FN1, TOP6BL, SERPINB9, CIDEC, SOX4, SLC9A3, RAB15, SLC35D3, MEX3A, MUC1, APLP2, HAAO, P3H2, AKR1B10, SUSD3, RAB11FIP1, NR5A2, NCR3LG1, SNCAIP, KCNE3, CACNG4, ARSJ, NKAPD1, RCOR2, HOMER3, SLC43A1, NT5C1A, CD59, MPV17L, UNC93A, C2orf72, MYEOV, H2BC15, PLTP, SERPINB6, HYAL1, LGALS2, ZNF114, SELENOH, ST6GALNAC1, PELI1, HINFP, PTPRF, REG3A, H3C10, DKK4, GCNT3, HID1, BBS5, REEP6, APOA2, FGF20, C19orf25, PACSIN3, VAV2, HSD17B8, RBIS, VAT1, KCTD15, SIDT1, FADS1, ITPR3, OLFM4, ARHGAP42, MSI1, KRT7, MXRA7, EFNA2, SSH3, METRN, HSPB1, FAM171B, GSTA4, ANXA13, CLDN15, TPMT, FHL3, BPHL, ST6GALNAC2, NUPR1, SEMA4C, AREG, ACP5, ZNF518B, ITPRIPL1, TLE2, LGR5, SWAP70, H2BC9, RFPL4AL1, GPRC5B, AMT, NEUROG3, CST7, ZNF322, PLCB3, ZNF253, SLC39A7, LAPTM4B, UCP2, DENND5A, OLFM2, KLF13, ALOX5, MCUR1, CLCF1, PNPLA3, PTCHD1, REG4, STARD13, SPN, IGFL2, KREMEN1, TRAM1, PTPRN2, WFDC2, ZNF486, GNAI1, E2F5, POU5F1, ZNF607, SNX32, GREM1, B4GALNT4, CDC42EP2, SH3GL2, ANO1, KLF12, CR1L, DEFA5, ZKSCAN8, LACTB2, C6orf62, PACS1, KLF7, DEFB1, NDUFC2-KCTD14, GAB2, TMEM176B, TGFB1
Column: mmc2.xlsx-C45-4L_vs_C45-1-Unnamed_6

Genes (265): IFNA13, TMEM231, ADGRG6, SLC12A2, ABCB1, HOXB9, PNLIPRP2, ABCC2, ST6GAL1, EPHX4, HYCC1, RNF144B, SYN3, RWDD1, DOP1A, CYP27A1, SKAP1, LRRC66, CYP4A11, SERPINF1, TNFSF10, PREX1, TUBAL3, ST3GAL1, ITGA9, AWAT1, TFCP2L1, PSMB8, FKBP10, CD47, APOH, FZD10, ITPR2, AKIRIN2, DEFA6, CELF3, CT55, NPY4R, NCKAP5, SERPINA7, TGFBI, IFIH1, BAG2, SERP2, APLF, PARP11, ANTXR2, OSTM1, SMKR1, XDH, ARHGEF10, DPEP1, SLC6A14, HOXB5, SLC5A1, SRPX, CLSTN2, SNX24, PAQR3, TM7SF3, CYP20A1, WDR35, SELENOP, RNGTT, B2M, SRPX2, CDKL5, HUNK, PAH, PHC1, PHKA1, SNX18, XCR1, WASHC2C, CAPRIN2, CAPN8, MYADM, SP140L, HSPA4L, UBXN10, P3H4, COQ3, ASB9, WASHC3, HSPA12A, POU5F1B, TMEM171, TEX9, TIMP3, HLA-DRA, ADRB2, CFAP263, KRT40, SP110, ANPEP, SPTLC3, ESRRG, CROT, TLDC2, VAMP1, MYH10, TSPYL4, H2AJ, FAM133B, CTSO, C4BPA, LGR5, TMEM154, DRAM1, NKAP, IFIT5, PTER, NUP42, DEGS1, SMPD2, NLRC5, ULBP3, IGSF9B, FIG4, SLC35A1, CYP2U1, NEB, SEMA3A, FAM216A, TAP1, UGT2B10, LGALS9B, ARHGDIB, DET1, ZNF630, BACE2, C5orf34, PLCB4, ADA, TPM3, PPP1R14C, EOGT, MNAT1, ASB4, SLC23A2, NMI, CD74, DAB1, BRCA2, GRHL3, PSMB9, LCP1, LPXN, PROM1, HLA-F, TMX4, TSPAN12, PLEKHS1, PLD1, MCTP1, DNAH6, OLFML3, TCEAL9, GULP1, PKD2, ASCC3, GGTLC2, POT1, ECI2, CDC40, GEN1, SH3BGRL, KLHL13, RNASE6, ARMCX6, HOXB3, ICAM1, PON3, ANKEF1, TCEAL8, SACS, ADGRE2, NT5DC1, MTRES1, RNASEL, APOBEC1, CCDC170, ENG, NEO1, NAT2, GLUL, HOXB7, SLC30A1, PARP14, LOC102724197, OAT, POLR1A, KITLG, TBCEL, CEP152, P2RY1, SERPINI1, INPP5D, IL33, FYN, MAEL, MYBL1, PTPRO, FABP6, POPDC3, CFAP20DC, LNP1, BBX, SULT1C3, CRYBG3, TSPAN33, LRMDA, RENBP, TNS4, FHOD3, ALDH1L2, RBP2, ZRANB3, NPTX2, HHLA2, GLRA2, ROBO1, TREML2, GATA2, TPD52L1, PARP8, ERP27, CEMIP, PSTPIP2, PM20D2, CREB3L2, CENPK, DNAJC6, SCLT1, VEPH1, HGD, HOXA1, CPN1, LPA, ZBTB24, NAP1L5, SULT2A1, TBXAS1, ANXA6, HERC6, TBX3, CSF2RA, LRRC31, PAIP2B, DCP1B, CTSL, VWA2, DDX60L, CNTRL, KLK6, EEPD1, CIB2, TP73, PARP9, CACNA1E, BCKDHB, SLAMF6, INPP4B, PLEKHG4, TAPBPL
Column: mmc2.xlsx-C45-4L_vs_C45-4S-Unnamed_2

Genes (112): DLX6, ZNF888, ZNF320, KCTD1, GUCA2A, NT5C1A, FFAR4, EML5, REG4, EFNA2, CNKSR3, MFAP4, INTS6L, CHD3, TSPAN7, AKR1B10, PLAC8, ANXA13, NUDT3, TESK2, CDH16, SMTNL2, RBP4, GPC3, HSPA2, DOC2A, PCSK1, OLFM2, TMPRSS4, RGL2, MARK1, HIP1, TTPA, PPP1R13B, KCNK1, METRN, DKK4, HID1, C1orf115, ALOX5, LRIG1, CACNA1D, MEX3A, WASF1, SPRR1B, DENND5A, CAVIN1, LAPTM4B, KCTD15, NEUROG3, CLDN15, SIPA1L2, SLITRK6, IGFL4, CYP1B1, RGS10, HYAL1, ZNF607, STARD13, SPDEF, SLC25A29, CITED4, MSI1, XYLT1, ANKH, CACNG4, CAPN3, MACROH2A2, SNX16, MBIP, C2CD4A, SLC43A1, SGPP1, EMP2, DSTYK, ENAH, ANO1, B4GALNT4, REG3A, MANEAL, PITPNC1, RIPPLY3, CACNB2, MARCKS, LONRF1, GSTA4, SARAF, PNMA1, FOXA3, ZNF251, PTPRF, NUPR1, SLC22A3, ST6GALNAC2, GDAP1, RPS6KA6, EIF1AY, IGSF9, TAF11, SCCPDH, LRRC26, MMP14, IGFBP2, TOGARAM1, HACD1, PCGF2, IGFL2, FHL3, RAB27B, ASPHD1, EPHA4, P3H2
Column: mmc2.xlsx-C45-4L_vs_C45-4S-Unnamed_6

Genes (233): MRPL52, FOXP1, GPR63, WASF1, ADCY9, DOC2A, TRPM6, SLC35A1, NBDY, ZSWIM5, MAP7D3, ANKH, XYLT1, CPVL, TNFAIP2, EFR3B, PNMA1, SCGN, ABTB3, DCBLD1, OSGEP, FMO4, BMP7, CACHD1, MARCKS, TRERF1, HSD3B1, MACROH2A2, FKBP10, JUN, SCML2, TEX9, IFITM3, IFIT5, LPAR3, IL15, TCEAL9, CAPN3, PPP1R14D, KCNJ2, NDC80, FRAS1, HSPA4L, ENOSF1, TMOD2, ZNF462, PABPC4, OTUB2, DSTYK, RNASE6, KLHL29, PMP22, MT1F, MTSS1, ZNF630, ALDH3B2, MBOAT2, UBE3D, CCDC18, MRLN, SDR16C5, SCN2A, HMGN3, TOGARAM1, DST, CACNB2, LY6G6D, SLC16A10, PHKA1, LYPD6B, DDHD1, PDE11A, ABAT, SHISA9, HR, AKIRIN2, NPY4R, HSPA2, RPAP2, DRAM1, MNS1, IGFBP4, SPTLC2, IGFL4, CHD3, AKR1C4, PLA2G4A, HIP1, SBSPON, NAALADL2, TLR4, CITED4, NKD2, TMPRSS4, INTS6L, SRPX2, KRTAP10-4, POLR1A, H4C1, SULF2, PTPRO, BICD1, SGK1, DNAJC6, PITPNC1, OXGR1, SESN1, NAPG, CYP2U1, SERPINA7, MYRIP, CLSTN2, TSTD3P, PHC1, CD47, OXCT1, NETO2, STING1, TSPYL4, ZNF655, QRSL1, VEPH1, SLC16A9, TAS2R5, NUS1, SMKR1, ZNF493, IL33, KRT40, ALDH3A1, ENAH, LTBP1, EIF1AY, IGFBP2, MDN1, GABPB2, ARMC2, AKR1B10, SULT2B1, PCLO, UCHL1, CBX6, MALRD1, MANEA, DNAH6, GXYLT2, LTB4R, NEK11, PCDH1, POPDC3, ATPAF1, NEMF, REV3L, ELK3, PKP1, RAB27B, ADH6, RBP4, FFAR4, TSPAN7, GRM8, APOLD1, HHLA2, TTC7B, HIPK2, RGS10, ATP6V0E2, SRSF1, STXBP1, MFSD2A, DBT, MR1, SP140L, SNX18, KDM4A, FHOD3, ASB4, HACD1, ATP7B, PIK3R3, NPTX2, IRAK3, SLC13A3, GABRR1, EMP2, ARMCX6, CACNA1D, PPT1, ASCC3, ARHGAP31, IFIT2, SHROOM4, PLXDC2, XDH, SLC26A3, PFN2, GGT6, FAM43A, IFI27, BRMS1L, SLC23A2, MARK1, ASPHD1, AP1G2, LIMCH1, DDX60, NT5DC1, TSPYL1, CYP2C18, DTX3, ARHGEF10, ENTPD1, SRPX, NKAP, PCDHB13, MTRES1, PHIP, EML5, IGSF9B, LYPD6, SCAMP5, PCGF2, TBXAS1, MT1X, CTTNBP2, FIG4, SFPQ, NAT2, SLC39A8, HCN1, GLMN, BEX3, HACD4
Column: mmc2.xlsx-C45-4S_vs_C45-1-Unnamed_2

Genes (145): H3C10, KRTAP5-2, TRAF6, DSP, TFF1, ZNF114, NR0B2, TSG101, GULP1, CYP4A11, MUC1, CIDEC, TPD52L1, IFI30, MYEOV, LGR5, CTSV, HOXB3, SAT1, RGMB, PATL1, PTPRN2, HGD, AWAT1, BPHL, VPS51, OLFM4, PACS1, HSPB1, SULT2A1, KITLG, GNAI1, POU2AF2, ROBO1, CELF3, HOXB9, CD74, CYP27A1, TIMP3, MPV17L, CCDC34, P2RY8, CDHR1, VAV2, NAAA, IFNA13, GREM1, UNC93A, AREG, PKIA, RHCE, ARHGAP42, HOXB5, ADGRG6, DDB2, ITPRIPL1, TMEM176B, APOA2, UCP2, BBS5, APOBEC1, TP73, SKAP1, FAM171B, SYN3, PAK1IP1, SECTM1, FUT4, HSD17B2, SUSD3, PLTP, NRCAM, SELENOH, TRIM44, SSH3, P2RY1, KLK1, PARP8, GALNT9, RNF182, SLC35D3, SLC7A4, HYCC1, CIB2, SH2B3, TMEM176A, DUSP22, PNLIPRP2, SLC15A1, SLC29A2, ITLN1, TLE2, RNF169, AKNAD1, CCDC90B, SIAE, SLC9D1, CD59, AMT, FJX1, HAAO, CST7, HOXB7, SLC29A4, WFDC2, OR51E1, BAG2, BKGD, SLCO3A1, ITPR2, LGR4, POGLUT3, SLCO2B1, CPED1, ACY3, TPMT, SLC30A4, PRRG4, CACNA1E, HMBS, SPN, IL2RG, TMEM171, SMPD1, TGFB1, SEMA6A, HINFP, KLF7, IGF2BP3, PABIR3, UGT2B10, GPRC5B, YBX2, H2BC9, ZNF518B, INKA1, ERP27, ACP5, PLCB3, UBASH3B, PICALM, CT55, SOD2, SEMA4C, HYAL1
Column: mmc2.xlsx-C45-4S_vs_C45-1-Unnamed_6

Genes (133): RGL2, RPS18, LCP1, CLCN4, ZNF76, ST3GAL1, FADS1, PDIA5, RHEB, MAPK14, CLDN15, PRRC2A, GSR, SPTLC3, LYN, CDCP1, KIFC2, GALNT2, XCR1, BRPF3, ZNF8, WASHC3, STK39, EOGT, PLEK2, OLFML3, WASHC5, FERMT1, ALOX5, REG4, POMK, DCBLD2, PREX1, INPP5D, DPYSL2, SLC39A1, AKR1B10, TUFT1, ZNRF1, ADGRL1, AMOT, NDST1, METRN, FZD10, NEO1, CLDN23, IRF8, SACS, APLP2, PSTPIP2, DAB1, ZFP41, ZNF513, LAPTM4B, LEPROTL1, BLTP3A, CAPRIN2, SOX4, UBXN10, FABP6, ZKSCAN8, ILRUN, MAL2, CNOT11, PHLDA1, ANXA13, MSI1, PACSIN3, NCKAP5, ITPR3, SLC5A1, RANBP10, EPHB4, FXYD5, MEX3A, FGGY, TNFSF10, IKBKB, ZNF792, CTSS, KCTD15, EFNA2, GPC3, SEC31A, AGO2, B4GALNT4, SARAF, GRHL2, GRINA, P3H2, PAH, XPR1, SPTSSA, DEGS2, TINAG, HAS3, TFCP2L1, STAT1, SLC1A1, NUP210, RBIS, ARHGAP39, CARMIL1, CXXC5, ULBP3, SPSB1, TRAPPC9, TPCN1, GSTA4, BAG4, NUDT3, PKN3, UHMK1, MYH10, TATDN3, BAG6, KCTD1, ANO1, CFAP263, MAP4K4, ANKS1A, APC, PARP14, EPHX4, SYT13, RAB32, TMX4, RFX2, GCAT, SLC43A1, SEMA3A, CREG2, TEAD3
Column: mmc3.xlsx-withGENENAME_0_6q_FDR0_1-Unnamed_10
Caption: a heatmap analyses of the microarray data comparing the C45-clones and subclones (Figure S9A) (**Table S5**)  Table S5. List of differentially-expressed genes in C45-4L commonly compared to C45–1 and C45-4S, related to Figure 4

Paper: PMC9883198
